Paper: PMC4533874
Gene lists read by software from the paper's tables and supplementary files (Rummagene). Names were converted to human gene symbols, whatever the organism studied; row order is not kept.

Column: NIHMS669411-supplement-2.xlsx-Sheet1-Supplemental_Table_1_List_of_genes_for_which_loss_causes_toxicity_in_the_developing_brain
Caption: identified a set of amino acid catabolism genes whose loss causes developmental brain toxicity (**Supplemental Table 1**)
Genes (40): ACADSB, AHCY, ALDH5A1, AMT, ARG1, ASL, ASS1, BCKDHA, BCKDHB, CBS, CPS1, CTNS, DBT, DLD, ETFA, ETFB, ETFDH, FAH, GAMT, GCDH, GCSH, GLDC, GNMT, HMGCL, IVD, LMBRD1, MAT1A, MCCC1, MCCC2, MMAA, MMAB, MMACHC, MMADHC, MMUT, MTHFR, MTRR, OCRL, OTC, PAH, SLC25A15

Column: NIHMS669411-supplement-5.xlsx-Sequence_120419_split_summary_D-Unnamed_0
Caption: data was analyzed using Progenesis CoMet v2.0 software (Nonlinear Dynamics) to identify differential peaks (**Supplemental Table 4**)
Genes (25): AGXT, AGXT2, ALAS1, ALAS2, AOC2, AOC3, ASNS, BCAT1, BCAT2, DAO, GAMT, GATM, GCAT, GNMT, HIBADH, HNMT, IL4I1, KYAT1, KYAT3, MAOA, MAOB, PIPOX, SARDH, SHMT1, SHMT2
